Paper: PMC9690723
Gene lists read by software from the paper's tables and supplementary files (Rummagene). Names were converted to human gene symbols, whatever the organism studied; row order is not kept.

Column: genes-13-02075.nxml--Gene_Symbol
Caption: > 20 revealed 11 CpG sites, significantly hypermethylated, in the IDH-positive group (refer to **Table 1**)  CIMP epi-signature: top 11 CG sites that were differentially methylated in IDH-positive group versus IDH-negative groupCUL7TRANK1SNCBMECOMSLX1AintergenicTICAM2NDUFA4L2CACNA2D2ZNRF3KLF16
Genes (10): CACNA2D2 COXFA4L2 CUL7 KLF16 MECOM SLX1A SNCB TICAM2 TRANK1 ZNRF3
